Paper: PMC3086688
Source: Rummagene, which extracts columns of genes from supplementary tables. Genes are given as human symbols even where the study used another organism, and not in the table's order.

Column: v1.xml-Table_1-Chemokine
Genes (10): CCL11 CCL2 CCL20 CCL3 CCL4 CCL5 CCL7 CX3CL1 CXCL12 CXCL8
